Paper: PMC7892622
Source: Rummagene, which extracts columns of genes from supplementary tables. Genes are given as human symbols even where the study used another organism, and not in the table's order.

Column: Table_1.DOCX-0-Gene
Caption: Genetic tests were performed for 61% of the study cohort (**Supplementary Table 1**)  Click here for additional data file
Genes (10): SCN5A, ANK2, AKAP9, CACNA1C, KCNQ1, SCN3B, CAV3, KCNE1, KCNH2, CALM3
